Gene lists read by software from the paper's tables and supplementary files (Rummagene). Names were converted to human gene symbols, whatever the organism studied; row order is not kept.

Genes (2076): A1CF A2M ABCA5 ABCA6 ABCA8 ABCB1 ABCD3 ABHD14A ABHD17C ABI3BP ACAD8 ACAN ACAT1 ACBD4 ACCS ACE ACKR3 ACOX2 ACSM3 ACSS1 ACSS2 ACTA2 ACTG2 ACTL10 ACTN4 ACTR3 ACVR2A ADAM12 ADAMTS10 ADAMTS18 ADAMTS2 ADAMTS9 ADAMTSL1 ADCY6 ADGRA2 ADGRD1 ADGRE5 ADHFE1 ADIPOR2 ADIRF ADK ADRA1B ADRB1 AFF3 AFF4 AFG1L AGPS AGT AGTR1 AGTR2 AHCYL1 AHCYL2 AHNAK AHSA1 AK1 AKAP10 AKIRIN2 AKNAD1 AKR1C3 AKR7L AKTIP ALDH1L1 ALDH6A1 ALDOB ALG14 ALPK1 ALX4 AMBN AMBRA1 AMD1 AMFR AMMECR1L AMOT ANAPC10 ANAPC5 ANGPT1 ANGPT2 ANGPTL1 ANGPTL2 ANGPTL6 ANGPTL7 ANGPTL8 ANKH ANKIB1 ANKRD13C ANKRD17 ANKRD36 ANKRD36B ANKRD36C ANKRD44 ANKS1B ANO1 ANO4 ANO5 ANTXR1 ANTXR2 ANXA1 ANXA4 AOAH AOC2 AOC3 AOPEP AP1G1 AP3S1 AP4S1 APCDD1 APH1A APOB APOL4 APPBP2 AQP1 ARAP2 ARB2A ARF4 ARF5 ARF6 ARFGAP3 ARFIP2 ARHGAP10 ARHGAP15 ARHGAP18 ARHGAP24 ARHGAP5 ARHGAP6 ARHGEF17 ARHGEF33 ARHGEF6 ARID1A ARID4A ARID5B ARIH1 ARL2BP ARL8A ARL8B ARPC2 ARRDC3 ARSD ASAP1 ASB8 ASF1A ASPA ASPN ASXL1 ATF2 ATG4A ATG5 ATL1 ATL2 ATOH8 ATOSA ATOSB ATP10D ATP11B ATP1A1 ATP1B1 ATP2A2 ATP2B1 ATP2B2 ATP2C1 ATP5MC3 ATP6V1H ATXN2 AUP1 AZIN1 AZIN2 B3GALNT1 B3GALT2 B3GNT9 B4GALNT3 BACE1 BAG3 BAIAP2L2 BAMBI BBOF1 BBS5 BCDIN3D BCHE BCL11B BCL2 BCL2L1 BCL6 BCL7C BCLAF1 BDNF BECN1 BEND5 BEND6 BGLAP BGN BHLHE22 BHLHE40 BHMT BICC1 BLNK BLOC1S1 BLTP1 BMI1 BMP1 BMP2 BMP3 BMP4 BMP5 BMP6 BMP8A BMP8B BMPER BOC BPI BRAF BRD4 BRPF1 BTBD6 BTG1 BTN3A1 BZW1 C11orf96 C15orf61 C1QL3 C1QTNF1 C1QTNF2 C1QTNF3 C1QTNF6 C1QTNF7 C1orf53 C2CD2L C3AR1 C3orf70 C5orf24 C6orf62 C7 C8orf48 CA12 CA3 CAB39 CACNA1D CACNA1G CACNB3 CACNB4 CADM1 CALB1 CALCOCO1 CALCRL CALM2 CAMK1 CAMK2A CAMK2D CAMK2N1 CAMTA2 CAPN2 CAPN6 CAPN7 CARNMT1 CASP4 CASR CAVIN2 CBX4 CBX6 CCAR1 CCDC126 CCDC13 CCDC178 CCDC200 CCDC3 CCDC47 CCDC68 CCDC80 CCDC85A CCDC92 CCN1 CCN2 CCN4 CCNI CCNL1 CCPG1 CCSER2 CD109 CD248 CD34 CD36 CD44 CD47 CD93 CD99 CDC14C CDC40 CDC42 CDC42BPA CDC42EP1 CDH11 CDH15 CDH23 CDK11B CDK13 CDK19 CDK8 CDKN1C CDKN2C CDYL2 CEBPA CEBPD CENPB CEPT1 CERCAM CES4A CFAP44 CFH CFL2 CGREF1 CHAD CHD3 CHIC2 CHL1 CHMP4B CHN1 CHPT1 CHRDL2 CHRNA2 CHSY3 CHUK CITED2 CKAP4 CKMT1A CLCN3 CLCN5 CLEC11A CLEC18A CLEC3B CLIC3 CLIP4 CLK1 CLK3 CLK4 CLMP CLPTM1 CLPX CLYBL CMIP CMKLR1 CMPK1 CNBP CNIH1 CNNM1 CNNM2 CNOT2 CNOT4 CNOT6 CNOT6L CNRIP1 CNTN5 CNTN6 CNTNAP5 COG3 COL10A1 COL11A1 COL11A2 COL12A1 COL13A1 COL14A1 COL15A1 COL16A1 COL1A1 COL1A2 COL24A1 COL27A1 COL2A1 COL3A1 COL5A1 COL5A2 COL6A2 COL6A3 COL8A1 COL8A2 COL9A1 COL9A2 COLEC12 COLGALT2 COMMD3 COMP COPS2 COPS3 COPS6 COPZ2 COQ9 CORIN CORO2B CORT CP CPA1 CPE CPEB1 CPEB2 CPEB3 CPEB4 CPED1 CPN2 CPQ CPXM1 CPXM2 CREB3L1 CREBBP CREBRF CREBZF CREM CRK CROT CRTAM CRYAB CRYGS CRYL1 CSAD CSDC2 CSDE1 CSF1 CSF1R CSGALNACT2 CSNK1A1 CSNK1A1L CSNK1G3 CSNK2A2 CSNK2A3 CSPG4 CSRP1 CST3 CTBS CTDSP1 CTDSPL2 CTHRC1 CTNNB1 CTSA CTSK CTSO CTSS CUL3 CXCL14 CXXC5 CYBB CYBRD1 CYGB CYLD CYP1B1 CYP24A1 CYP27B1 CYP2A13 CYP2E1 CYP4B1 CYS1 CYSLTR1 DAAM2 DAB2 DAB2IP DACH1 DACT3 DAG1 DAPK2 DAZAP2 DCAF1 DCAF10 DCAF8 DCLK2 DCN DCUN1D1 DCUN1D3 DCUN1D5 DDAH1 DDI1 DDI2 DDIT3 DDR2 DDX5 DDX50 DEDD DENND1A DENND1B DENND4A DENND6A DERL1 DERL2 DES DGAT2 DGCR8 DGKG DHFR2 DHX15 DIO2 DIPK1A DIPK1C DIRAS2 DKK1 DKK2 DKK3 DLC1 DLG2 DLK1 DLX3 DLX5 DLX6 DMD DMP1 DMRT2 DMTN DMXL2 DNAH7 DNAJA1 DNAJA4 DNAJB1 DNAJB4 DNAJB9 DNAJC1 DNAL4 DOCK10 DOK1 DOK6 DPEP1 DPF3 DPP4 DPT DSCAML1 DTNB DTX3 DUSP1 DUSP15 DUSP2 DUSP7 DYNC1I1 DYNLL1 DYNLL2 DYRK1A DYRK1B EBF1 EBF4 ECM2 ECRG4 EDEM3 EDNRA EED EEF1AKMT1 EFEMP2 EGFL6 EGLN1 EGR1 EGR2 EGR3 EHD1 EIF1 EIF3J EIF4A2 EIF4G2 EIF5 EIF5A EIF5AL1 ELAC1 ELL2 ELMO1 ELN ELOVL7 EMC3 EMC4 EMC7 EMCN EMID1 EMILIN1 EML5 EMP1 EMP3 EMSY EMX1 EMX2 ENG ENOX1 ENPEP ENPP2 ENPP3 ENPP6 ENTPD3 ENTPD5 ENY2 EPB41L1 EPC1 EPC2 EPDR1 EPHA3 EPHA4 EPHA5 EPHB3 EPSTI1 ERAP2 ERBB4 ERBIN ERC2 ERI3 ERLIN2 ERP44 ERRFI1 ESRRA ESRRG ETF1 ETFA ETV1 ETV6 EVI2A EVI5 EXOC6 EXT1 EYA4 F13A1 F13B F2RL2 FAF1 FAF2 FAM110D FAM114A1 FAM120A FAM13B FAM168A FAM180A FAM180B FAM193B FAM43A FAM76A FAM8A1 FAP FAR1 FAS FBLN5 FBN1 FBRS FBXL14 FBXL17 FBXL20 FBXL5 FBXL8 FBXO11 FBXO32 FBXO33 FBXO4 FBXO8 FBXW11 FBXW2 FCHO2 FCHSD2 FGD3 FGF10 FGF18 FGF9 FGFBP2 FGGY FHAD1 FHIP1B FHL1 FHOD3 FIBIN FIGN FILIP1L FKBP7 FKBP9 FLCN FLI1 FLRT2 FMNL3 FMO1 FMOD FN1 FNDC1 FNDC3A FNDC5 FOS FOSB FOSL2 FOXC1 FOXC2 FOXD1 FOXF1 FOXI1 FOXP1 FOXP2 FOXQ1 FOXS1 FRK FRMD4A FRMD4B FTCDNL1 FTH1 FUT8 FUT9 FXR1 FXR2 FXYD6 FYN FZD1 FZD2 FZD8 GAB1 GABARAP GABARAPL1 GABARAPL2 GABRB2 GADD45B GALNT1 GALNT18 GALNT5 GAS2 GASK1B GATA2 GATM GBF1 GBP1 GBP6 GCLM GDF10 GDF5 GFRA1 GGNBP2 GHR GJB1 GK GK2 GK3 GLIPR1 GLIS3 GLRB GLS GLT8D2 GLUD1 GLUD2 GLYATL2 GMCL2 GNAI2 GNAS GNAT3 GNB2 GNG11 GNGT2 GOLGA1 GOLGA8N GORAB GPC1 GPC5 GPD1 GPER1 GPHN GPM6A GPNMB GPR137B GPR173 GPR35 GPR52 GPR68 GPR85 GPRC5C GPSM1 GPX3 GPX7 GRAMD1B GREM2 GRIA2 GRIA3 GRID1 GRIK2 GRINA GSK3B GSN GSPT1 GSTM1 GSTM3 GTF2A1L GTF2H1 GTF2IRD2 GXYLT2 H2AC16 H2AC17 H2AC25 H2AC6 H2BC11 H2BC13 H2BC15 H2BC17 H2BC18 H3-3B H3-5 H3C13 H4C12 H4C8 H4C9 HABP2 HACD2 HADHB HAPSTR1 HBP1 HCFC2 HECTD1 HERC1 HERC4 HERPUD1 HES1 HEXIM1 HGD HGSNAT HHATL HHIP HIC1 HIPK1 HIPK3 HIVEP3 HLF HM13 HMCN1 HMGCS2 HMX2 HNF1B HNF4A HNRNPA2B1 HNRNPA3 HNRNPH1 HNRNPH2 HNRNPK HNRNPM HNRNPU HOGA1 HOPX HOXA1 HOXA10 HOXA11 HOXA2 HOXA3 HOXA4 HOXA5 HOXA6 HOXA7 HOXA9 HOXB2 HOXB3 HOXB4 HOXB5 HOXB6 HOXB7 HOXB8 HOXB9 HOXC10 HOXC4 HOXC5 HOXC6 HOXC8 HOXC9 HOXD10 HOXD11 HOXD3 HOXD4 HOXD8 HOXD9 HPCAL1 HPCAL4 HPRT1 HSD11B1 HSPA1A HSPA1B HSPA1L HSPA5 HSPA6 HSPB6 HSPB7 HTRA1 HTRA3 HYCC2 IBSP ID2 ID3 ID4 IDH2 IDNK IER5L IFFO1 IFI16 IFI44 IFI6 IFITM5 IFT88 IGDCC4 IGF1 IGF2 IGFBP3 IGFBP5 IGFBP6 IGFBP7 IGIP IGSF10 IHH IKBIP IKZF1 IKZF2 IL11RA IL16 IL1R1 IL6ST IL7R ILDR2 ILRUN IMMP1L ING3 ING4 INHBA INPP1 INPP4B INSC INSRR INTS6 IPO13 IQSEC2 IQUB IRF2BP2 IRF2BPL IRS2 IRX3 IRX5 IRX6 ISLR ISM1 ITCH ITGA10 ITGA11 ITGA4 ITGA8 ITGA9 ITGB3 ITGB6 ITGBL1 ITPR1 ITPRID2 ITPRIPL2 IVNS1ABP IZUMO1 JAGN1 JAM2 JHY JOSD2 JUN JUNB KALRN KANSL1 KANSL1L KAT2B KAZALD1 KCMF1 KCNC2 KCNH1 KCNJ13 KCNK2 KCNMA1 KCNMB2 KCNS1 KCTD1 KCTD12 KCTD4 KCTD9 KDELR3 KDM2A KDM6B KDM7A KERA KHDC4 KIAA1755 KIF5B KIF6 KIFAP3 KL KLF10 KLF12 KLF13 KLF2 KLF3 KLF4 KLF6 KLF7 KLF9 KLHDC1 KLHDC10 KLHDC2 KLHL20 KLHL32 KLHL35 KLHL6 KLHL9 KLRC2 KMT2E KMT5A KPNA3 KPNA4 KRCC1 KREMEN1 LAMA4 LAMB3 LCOR LCORL LDB1 LDLRAD4 LEF1 LGALS1 LGALS3 LGALS7 LGI1 LHFPL6 LHX1 LIMCH1 LIN54 LIN7B LIX1L LMAN2L LMLN LMNA LMO2 LMO4 LMO7 LNPK LONP2 LONRF3 LOX LOXL1 LOXL4 LPAR1 LPL LRATD1 LRIG3 LRMDA LRRC15 LRRC17 LRRC8C LRRC8E LRRK2 LRRN2 LRRN3 LRRTM2 LSAMP LSM12 LSP1 LTBP1 LTBP2 LTBP3 LTBR LTC4S LUC7L LUM LURAP1L LYST LYVE1 MACO1 MACROD2 MACROH2A1 MAF MAFB MAGEL2 MALRD1 MAMDC2 MAN1A1 MANF MAP1A MAP1LC3A MAP2 MAP2K4 MAP2K5 MAP2K7 MAP3K10 MAP3K7CL MAPK10 MAPRE3 MAPT MARK2 MARK4 MAT2A MATN2 MATN4 MB MBD5 MBD6 MBNL1 MBNL2 MBTPS2 MCCC1 MCTS2 MDFIC ME3 MECOM MED13 MED21 MED31 MEF2A MEF2C MEGF9 MEIS1 MEIS2 MELTF MEMO1 MEOX1 MEOX2 MEPE METAP1D MEX3B MEX3C MFAP4 MFAP5 MFSD1 MFSD11 MGLL MGP MIA2 MID2 MINDY3 MITF MIX23 MKLN1 MKX MLC1 MLLT10 MLLT3 MMP11 MMP13 MMP14 MMP16 MMP2 MMUT MNT MOB3C MOSMO MOXD1 MPP1 MPPED1 MPPED2 MPZL2 MR1 MRAS MSANTD2 MSI2 MSL1 MSL2 MSL3 MSRA MSRB3 MSX2 MTA2 MTCP1 MTDH MTF1 MTMR3 MTMR4 MTSS1 MTX2 MUC20 MXD4 MXRA5 MXRA8 MYBL1 MYCBP2 MYL3 MYL6 MYLK MYLK4 MYOF MYOM2 NAA30 NAA60 NABP1 NACC2 NAP1L5 NAPEPLD NBEAL1 NBPF10 NBPF14 NBPF20 NBPF8 NBPF9 NCALD NCAM1 NCAM2 NCKAP1 NCKAP1L NCOA1 NCOA2 NCOA6 NCOR1 NCR3LG1 NDEL1 NDFIP1 NDNF NDRG1 NDST4 NDUFAB1 NDUFS1 NDUFS4 NECTIN3 NEDD4 NEDD9 NEK7 NEK9 NENF NEO1 NEXMIF NEXN NFIA NFIB NFIC NFIX NFKBIA NGEF NHS NID2 NINJ2 NIPBL NKTR NKX3-2 NLK NNMT NOG NOVA1 NOX4 NPHP1 NPHS2 NPNT NPR2 NPTN NR1D1 NR2F1 NR2F2 NR3C1 NR3C2 NR4A1 NR4A2 NR4A3 NRAP NRG1 NRIP1 NRK NRN1 NRP1 NRXN2 NSFL1C NT5E NTF3 NTN1 NUAK1 NUCB2 NUDT3 NUFIP2 NUPR1 OAF OAZ2 ODF2 OGDH OGN OLFM3 OLFML1 OLFML2B OMD OPHN1 OSBPL6 OSBPL9 OSR2 OST4 OSTN OTUD7B P3H1 P3H3 P4HA2 P4HA3 PABIR1 PAFAH1B1 PAIP2 PALLD PALM2AKAP2 PALS1 PAN3 PANK1 PANX3 PAPOLA PAPPA PAQR7 PAQR9 PARP6 PARVA PAX1 PAX2 PAX8 PBRM1 PC PCBP1 PCBP2 PCBP3 PCDH12 PCDH17 PCDH7 PCDH9 PCF11 PCK1 PCMTD1 PCOLCE PDCD10 PDE1A PDE4B PDE4D PDE4DIP PDE7B PDE8B PDGFD PDGFRA PDGFRB PDGFRL PDIK1L PDK2 PDK4 PDZRN4 PEA15 PEX13 PFN2 PHACTR1 PHC2 PHEX PHF12 PHF20L1 PHF21A PHOSPHO1 PHYHIPL PI16 PIAS2 PICALM PID1 PIGA PIGH PIK3CA PIM3 PIN4 PIP5K1C PKN2 PKNOX2 PKP4 PLA2G4A PLA2G5 PLA2R1 PLAC9 PLAGL1 PLCE1 PLCL1 PLCXD2 PLD1 PLEKHA6 PLEKHG1 PLEKHG7 PLK2 PLOD2 PLPP4 PLSCR4 PLXNA2 PMP22 PODN PODNL1 POLDIP2 POLR3GL POMGNT1 POPDC2 POSTN POTEF POTEI POU3F3 PPARA PPARG PPARGC1A PPFIBP1 PPFIBP2 PPIB PPIC PPIL4 PPM1A PPM1L PPP1CB PPP1R3C PPP2CA PPP2R2A PPP2R5A PPP2R5B PPP2R5E PPP3CA PPP3CB PPP3CC PPP3R1 PPP4R3A PPP4R3B PPP6C PRDM6 PRELID1 PRELP PRKAA2 PRKACA PRKAG3 PRKCE PRKD1 PRKRIP1 PRODH2 PRP4K PRPF19 PRPF39 PRPS1L1 PRPSAP1 PRR16 PRR5L PRRX1 PRSS23 PRSS35 PSMA5 PSMB7 PSMC1 PSMC6 PSMD11 PSMD14 PSME3 PTBP2 PTCHD1 PTEN PTER PTGDS PTGES PTGFR PTGR3 PTH1R PTK2B PTN PTPN7 PTPRD PTPRM PTX3 PUM2 PURA PURB PURG PXDC1 PXK PYGO1 QKI QRICH1 QTMAN R3HDM2 RAB10 RAB11A RAB11FIP3 RAB14 RAB18 RAB1A RAB1B RAB21 RAB27B RAB2A RAB30 RAB35 RAB5IF RAB6A RAB6C RAB6D RAB7B RAI2 RALGAPA1 RAMP1 RANBP3L RANBP9 RAP1A RAP1B RAPGEF2 RAPGEF3 RAPGEF4 RARA RARB RASA1 RASSF9 RBBP7 RBBP9 RBFOX1 RBM18 RBM26 RBM39 RBM4B RBM5 RBMS3 RBP4 RC3H2 RCAN1 RCN3 RCOR3 RDH10 RDX REEP1 REM1 RERG RETREG1 RETREG2 REV3L REXO2 RFTN2 RFX1 RFX7 RGCC RGL1 RGPD4 RGS3 RGS6 RHBDL2 RHOA RHOB RHOBTB1 RHOBTB3 RHOC RHOJ RHOT1 RIC8B RICTOR RIN2 RIOK3 RIPOR3 RMDN1 RNF103 RNF11 RNF111 RNF121 RNF128 RNF13 RNF130 RNF139 RNF14 RNF146 RNF185 RNF19A RNF44 RNFT1 ROBO2 RORA RORC RPRD1B RPS27 RPS6KA3 RPS6KB1 RRAGC RSPO2 RSPO3 RSPRY1 RSRP1 RTL3 RUNX1 RUNX2 RUSC2 RWDD2B RXRB RXRG RYBP S100A13 S100A16 S100A4 S100A6 S1PR1 S1PR3 SACM1L SAMD11 SAMD4A SAMD5 SAMD9 SAMTOR SAR1B SATB2 SCAMP5 SCARA3 SCARA5 SCARF2 SCD5 SCMH1 SCRG1 SCUBE1 SDC2 SEC11C SEC14L3 SEC16B SEC22A SEC22B SEC62 SELENOP SELENOT SEMA3E SEMA6D SERF2 SERINC4 SERPINE1 SERPINF1 SERTAD1 SERTAD2 SERTAD4 SETBP1 SETD7 SF1 SF3B1 SFRP1 SFRP4 SFXN3 SGCA SGCD SGK1 SGK2 SGMS1 SGMS2 SH2B1 SH3GLB1 SH3KBP1 SH3PXD2A SHISA2 SHISA4 SHOC2 SHOX2 SIAH2 SIDT1 SIDT2 SIK2 SIL1 SIX1 SIX2 SKAP2 SKI SKIDA1 SKP1 SLA SLAIN2 SLC10A7 SLC12A1 SLC12A2 SLC12A3 SLC12A6 SLC13A1 SLC13A4 SLC13A5 SLC16A11 SLC16A14 SLC16A4 SLC1A4 SLC22A17 SLC22A4 SLC22A5 SLC22A6 SLC25A12 SLC25A28 SLC25A35 SLC30A4 SLC34A1 SLC35B3 SLC35D1 SLC35E3 SLC35F5 SLC36A2 SLC38A3 SLC40A1 SLC41A2 SLC44A5 SLC4A4 SLC4A9 SLC5A11 SLC5A12 SLC5A2 SLC5A8 SLC60A1 SLC6A13 SLC6A20 SLC6A4 SLC6A6 SLC8A1 SLC8A3 SLC9A8 SLCO3A1 SLIT2 SLIT3 SLMAP SLPI SLTM SMAD4 SMAD6 SMAD9 SMAP1 SMAP2 SMARCA2 SMARCC2 SMARCD3 SMG6 SMG7 SMIM10 SMO SMOC2 SMPD1 SMPD3 SMPDL3A SMTN SMURF2 SMYD2 SNAI2 SNAP25 SNCAIP SNORC SNRK SNTB2 SNX1 SNX12 SNX13 SNX17 SNX18 SNX29 SNX7 SOST SOSTDC1 SOX6 SOX9 SP100 SP3 SP5 SP7 SPAG9 SPARC SPARCL1 SPATA1 SPATA22 SPATA24 SPATA6 SPEF1 SPEF2 SPHK1 SPI1 SPNS2 SPOCD1 SPON2 SPOP SPOPL SPP1 SPRYD3 SPTLC3 SRCIN1 SREK1 SRF SRL SRP54 SRPRA SRPX2 SRR SRSF1 SRSF2 SRSF5 SRSF6 SSBP2 SSBP3 SSPN ST3GAL1 ST3GAL3 ST3GAL5 ST7L ST8SIA1 STAG1 STARD10 STARD13 STC1 STEAP4 STIM1 STING1 STK16 STK38 STK39 STRIP1 STRN3 STX5 STXBP5L SUCLG2 SUFU SULF1 SULT1C4 SUPT4H1 SUSD5 SUSD6 SVEP1 SYCP2 SYNCRIP SYNE1 SYNJ1 SYS1 SYT12 SYT15 SYT8 SYTL2 SYTL4 SYVN1 SZRD1 TAF10 TAF12 TAF1L TAGLN TANC2 TAOK1 TAPT1 TASOR TAX1BP1 TBC1D10A TBC1D12 TBC1D19 TBC1D8B TBC1D9 TBX15 TBX2 TCEA3 TCF21 TCTA TCTN1 TEK TENT4B TENT5A TENT5C TESK1 TET2 TF TFAP2A TFAP2B TFEB TFEC TGFB1 TGFB1I1 TGFB2 TGFB3 TGFBI THBD THBS1 THBS2 THBS3 THEM6 THRA THRB TIAL1 TIMP1 TIMP2 TIMP3 TINAG TIPARP TIPE3 TLK2 TLL1 TLN2 TLR1 TM4SF1 TM9SF1 TM9SF3 TMEM100 TMEM117 TMEM119 TMEM161B TMEM164 TMEM174 TMEM175 TMEM178A TMEM204 TMEM208 TMEM233 TMEM234 TMEM238 TMEM243 TMEM260 TMEM263 TMEM39A TMEM39B TMEM45A TMEM59 TMEM60 TMEM63B TMEM65 TMEM9B TMTC2 TMX4 TNC TNFAIP6 TNFRSF19 TNN TNNI2 TNNT3 TNR TNRC6A TNRC6B TNS1 TNS2 TOB1 TOMM70 TOP1 TOX4 TP53INP2 TPST1 TRA2B TRAK2 TRAM2 TRAPPC14 TRH TRIM23 TRIM3 TRIM38 TRIM7 TRIM8 TRIP12 TRIR TRNAU1AP TRPC1 TRPM7 TRPS1 TRPV4 TSC22D2 TSC22D3 TSHR TSHZ1 TSPAN11 TTC12 TTC14 TTC3 TTC36 TTC7B TTLL13 TUBA4A TUSC3 TWIST1 TXNDC11 TXNIP TXNL1 U2AF2 U2SURP UBALD1 UBAP1 UBAP2L UBB UBE2B UBE2D2 UBE2D3 UBE2D4 UBE2E1 UBE2E3 UBE2J1 UBE2K UBE2L3 UBE2M UBE2N UBE2Q1 UBE2Q2 UBE2QL1 UBE2R2 UBE2W UBE3A UBE4A UBFD1 UBLCP1 UBR3 UHRF2 ULBP2 ULK2 UNC5C UNC80 UPB1 UPF2 UQCC5 USP15 USP2 USP21 USP3 USP34 USP47 UXT VAMP2 VAPA VASN VCAM1 VCPIP1 VDAC3 VDR VEGFA VEGFB VEZF1 VIL1 VIM VIT VLDLR VPS11 VPS29 VPS35 VPS41 VPS54 VSIR VSTM2A VSTM4 VTI1A VWC2 WAC WASL WBP1 WBP1L WDFY3 WDR20 WDR26 WDR33 WDR5B WDR93 WFDC1 WIF1 WIPF1 WLS WNK1 WNK4 WNT1 WNT10B WNT11 WNT5A WNT5B WNT7B WT1 WTAP WWC1 WWP1 WWP2 XAF1 XYLB YAF2 YBX1 YIPF4 YPEL2 YPEL3 YPEL5 YTHDC1 YTHDF2 YTHDF3 YWHAZ YY1 ZBED6 ZBTB18 ZBTB20 ZBTB26 ZBTB37 ZBTB38 ZBTB7C ZC3H12C ZC3H14 ZC3H6 ZC3H7B ZCCHC14 ZCCHC2 ZDHHC14 ZDHHC16 ZDHHC3 ZDHHC5 ZDHHC6 ZEB1 ZEB2 ZFAND2A ZFAND2B ZFAND3 ZFAND5 ZFHX3 ZFHX4 ZFP36 ZFP36L1 ZFPM2 ZFR ZFTRAF1 ZHX1 ZMAT5 ZMYND11 ZNF148 ZNF207 ZNF326 ZNF362 ZNF469 ZNF503 ZNF521 ZNF704 ZNF706 ZNF740 ZNF771 ZNF800 ZNF804A ZNF865 ZPLD1 ZRANB1 ZSWIM5 ZSWIM6 ZSWIM8
Column: mmc3.xlsx-Marged-Upregulated_in_8-wk_tissues
Caption: Multimedia component 3

Genes (1745): A1CF A2M AAMDC ABCA8 ABCB1 ABCD3 ABHD15 ABHD17C ABI3BP ACAD8 ACAN ACAT1 ACBD4 ACE ACE2 ACKR3 ACOX1 ACSM3 ACSS1 ACSS2 ACTN4 ACTR3 ACVR2A ADAM12 ADAMTS14 ADAMTS18 ADAMTS2 ADAMTS4 ADAMTS5 ADGRD1 ADIPOR1 ADIPOR2 ADIRF ADK ADRA1B ADRB1 ADSS2 AEBP2 AFF4 AFG1L AGFG1 AGT AGTR1 AGTR2 AHCYL1 AHCYL2 AHNAK2 AHSA1 AIFM1 AIFM3 AK5 AKAP10 AKIRIN2 AKR1C3 AKR7L AKTIP ALDH1L1 ALDH6A1 ALDOB ALOX5AP ALPK1 ALPL ALS2CL AMBRA1 AMD1 AMMECR1L ANAPC5 ANGPT1 ANGPTL1 ANGPTL2 ANGPTL4 ANGPTL6 ANGPTL7 ANGPTL8 ANKH ANKIB1 ANKRD17 ANKRD28 ANKRD44 ANKS1B ANO1 ANO4 ANO5 ANTXR1 AOAH AOC2 AOC3 AOPEP AP1G1 AP3S1 AP3S2 AP4S1 APCDD1 APH1A APP APPBP2 AQP1 AQP2 AR ARAP2 ARF4 ARF5 ARF6 ARFGEF1 ARFIP2 ARHGAP15 ARHGAP18 ARHGAP31 ARHGAP5 ARHGEF33 ARHGEF6 ARID5B ARIH1 ARL4A ARL8A ARL8B ARPC2 ASB14 ASB8 ASF1A ASPA ASPN ASS1 ATF2 ATG3 ATG4A ATG5 ATL2 ATOSB ATP10A ATP11B ATP1A1 ATP1B1 ATP2A2 ATP2B2 ATP2C1 ATP5F1B ATP5MC3 ATP6V0B ATP6V1E1 ATP6V1H ATP8B1 ATXN2 ATXN7L1 AUP1 AZIN1 B3GNT9 B4GALNT3 BAG3 BAIAP2L2 BAMBI BBOF1 BCAP31 BCL11A BCL11B BCL2 BCL2L1 BCL6 BDNF BECN1 BEND5 BGLAP BHLHE22 BHLHE40 BHMT BICC1 BICDL1 BLNK BLOC1S1 BMAL1 BMI1 BMP1 BMP6 BMP8A BMP8B BNC2 BRAF BRCC3 BRD4 BRPF1 BTG1 BTN3A1 C11orf96 C15orf61 C1QL3 C1QTNF1 C1QTNF2 C1QTNF3 C1QTNF6 C1QTNF7 C1R C2CD2L C3AR1 C6orf62 C7 CA12 CA7 CAB39 CACNA1G CACNB4 CALB1 CALM1 CALM2 CAMK1 CAMK2N2 CAMKK1 CAPN6 CAPZA2 CARNMT1 CASP4 CASR CAVIN3 CCAR1 CCDC154 CCDC178 CCDC3 CCDC47 CCDC68 CCDC80 CCDC85A CCN4 CCNL1 CCNYL1 CCSER2 CD109 CD34 CD36 CD44 CD9 CD93 CDC14C CDC37L1 CDC40 CDC42 CDC42BPA CDH15 CDK11B CDK13 CDK5 CDK8 CDKN2C CDYL2 CEBPA CEMIP2 CENPB CEP15 CEPT1 CERCAM CERS2 CES4A CETN2 CFH CFL2 CGAS CGREF1 CHAC2 CHAD CHD3 CHIC2 CHL1 CHMP4B CHN2 CHORDC1 CHPT1 CHRDL2 CHRFAM7A CHRNA2 CHST13 CHST6 CHSY3 CHUK CILP2 CITED2 CKMT1A CLCN3 CLCN5 CLEC11A CLEC18C CLEC3B CLIC3 CLK3 CLK4 CLPTM1 CLPX CLTC CLYBL CMIP CMKLR1 CMPK1 CNBP CNIH1 CNIH3 CNNM1 CNNM2 CNOT2 CNOT4 CNOT6L CNRIP1 CNTN1 CNTNAP5 COL10A1 COL11A1 COL11A2 COL12A1 COL14A1 COL15A1 COL16A1 COL1A1 COL1A2 COL22A1 COL24A1 COL3A1 COL5A1 COL5A2 COL6A1 COL6A2 COL6A3 COL8A1 COL8A2 COL9A2 COMP COP1 COPS2 COPS3 COPS6 COPZ2 COQ9 CORIN CORO2B CORT COX5A COX6A2 CP CPE CPEB1 CPEB2 CPEB3 CPEB4 CPN2 CPQ CPXM2 CREB3L1 CREBBP CRIP1 CRIP2 CRK CRTAM CRYAB CRYGS CRYL1 CSAD CSDE1 CSNK1A1 CSNK1A1L CSNK1G3 CSNK2A2 CSNK2A3 CST3 CTDSP1 CTHRC1 CTSA CTSK CTSS CUL3 CXCL14 CXXC5 CYBB CYBRD1 CYGB CYLD CYP24A1 CYP27B1 CYP2A13 CYP2E1 CYP4B1 CYRIA CYS1 CYSLTR1 DAB1 DAPK2 DAZAP2 DCAF1 DCAF11 DCAF8 DCLK1 DCN DCUN1D1 DCUN1D3 DCUN1D5 DDAH1 DDI2 DDX3X DDX5 DDX50 DDX6 DEDD DENND1A DENND1B DERL1 DERL2 DGAT2 DGCR8 DGKG DGKI DHX15 DIO2 DIPK1A DIPK1C DIPK2A DKK1 DKK3 DLG2 DLK1 DLX3 DLX5 DMP1 DMTN DNAH7 DNAJA1 DNAJA2 DNAJA4 DNAJB1 DNAJB4 DNAJC1 DNAJC7 DNM3 DOCK10 DOK5 DPP4 DPT DRG1 DSEL DTNB DTX3 DUSP1 DUSP2 DUSP7 DYNC1I1 DYNLL1 DYNLL2 DYRK1A EAF2 EBF1 ECM2 ECRG4 EDEM2 EDIL3 EDNRB EED EGFL6 EGLN1 EGR1 EGR2 EGR3 EHD1 EIF1 EIF2S1 EIF3J EIF4A2 EIF4E2 EIF4E3 EIF4G2 EIF5 EIF5A EIF5AL1 ELL2 ELN ELOVL7 EMC3 EMC4 EMC7 EMCN EML5 EMP1 EMP3 EMSY EMX2 ENG ENHO ENOX1 ENPEP ENPP1 ENPP2 ENPP3 ENPP6 ENTPD3 ENTPD5 ENY2 EPB41L1 EPC1 EPC2 EPHA3 EPHA5 ERAP2 ERC2 ERI3 ERLIN2 ERP44 ERRFI1 ESRRA ESRRG ETF1 ETFA ETV1 EVI2A EVI5 EXOC6 EXOC6B EXT1 EYA4 F13A1 F13B FAAH FAF1 FAM120A FAM13B FAM168A FAM180A FAM180B FAM20A FAM20C FAM222B FAM43A FAM76A FAP FAR1 FAT3 FBLN5 FBXL14 FBXL17 FBXL5 FBXO11 FBXO22 FBXO33 FBXO8 FBXW11 FBXW2 FCGRT FGD3 FGF16 FGF9 FGFBP2 FGFR2 FGFR3 FGGY FHIP1B FHL1 FIBIN FKBP11 FLI1 FMN1 FMNL1 FMO1 FMR1 FNDC1 FOS FOXI1 FOXQ1 FRK FTCDNL1 FTH1 FUT8 FUT9 FXR1 FZD1 FZD8 GAB1 GABARAP GABARAPL1 GABARAPL2 GABRB2 GABRB3 GADD45B GALNT1 GALNT18 GALNT3 GALNT5 GAS2 GASK1B GATA2 GATM GBP1 GBP6 GCLM GCNA GDF10 GET3 GGNBP2 GHR GJB1 GK GK2 GK3 GLIPR1 GLIS3 GLS GLUD1 GLUD2 GLYATL2 GMCL2 GNA12 GNA14 GNAI2 GNAS GNAT3 GNB2 GNG11 GNGT2 GOLGA8N GPC1 GPD1 GPHN GPM6A GPNMB GPR135 GPR137B GPR176 GPR52 GPR68 GPR85 GPX3 GRAMD1B GRIA2 GRIA3 GRID1 GRIK2 GRINA GSK3B GSN GSPT1 GSTM1 GSTM3 GSTM5 GTF2H1 GXYLT2 H2AC16 H2AC17 H2AC25 H2AC6 H2AZ1 H2BC13 H2BC15 H2BC17 H2BC18 H3-3B H3-5 H3C13 H4C12 H4C9 HABP2 HAPLN1 HAPSTR1 HBP1 HCFC2 HECTD1 HECTD3 HERC1 HERC4 HFE HGD HGF HHATL HIC1 HIPK1 HIPK3 HLF HM13 HMGB1 HMGCS2 HMOX1 HMX2 HNF1B HNF4A HNRNPA2B1 HNRNPA3 HNRNPAB HNRNPF HNRNPH1 HNRNPH2 HNRNPK HNRNPM HOMER2 HOXA10 HOXA11 HOXA4 HOXA5 HOXA6 HOXA7 HOXA9 HOXB6 HOXB7 HOXB8 HOXC10 HOXC4 HOXC5 HOXC6 HOXC8 HOXC9 HOXD10 HOXD11 HOXD4 HOXD8 HOXD9 HPCAL1 HPCAL4 HPRT1 HSD3B7 HSP90AA1 HSPA1A HSPA1B HSPA1L HSPA4L HSPA5 HSPA6 HSPA8 HSPB2 HSPB6 HSPB7 HSPE1 HSPH1 HTRA1 HTRA3 HUWE1 IBSP ID1 ID2 IDH3B IDH3G IER5L IFI44 IFITM5 IGF1 IGF2 IGFBP7 IGIP IGSF10 IHH IKZF1 IL11RA IL17D IL1R1 IL34 ILRUN IMMP1L ING3 ING4 INHBA INPP1 INSC INTS6 INTS6L IPO13 IPO7 IQSEC2 IQUB IRF2BPL IRS2 IRX3 IRX5 ISLR ITCH ITGA10 ITGA11 ITGA4 ITGB3 ITGBL1 ITM2A ITPR1 IVNS1ABP JADE2 JAGN1 JAM2 JARID2 JHY JMJD6 JUN JUNB KANSL1L KAT2B KAZALD1 KBTBD4 KBTBD8 KCMF1 KCNA1 KCNB1 KCNC2 KCNG2 KCNJ12 KCNK1 KCNK2 KCNK5 KCNK6 KCNMA1 KCNMB2 KCNN2 KCTD12 KCTD21 KCTD4 KDELR3 KDM2A KDM6A KDM7A KERA KHDC4 KIAA0825 KIF6 KL KLF10 KLF13 KLF2 KLF4 KLF7 KLF8 KLF9 KLHDC10 KLHL32 KLHL6 KMT2E KPNA3 KPNA4 KRAS KREMEN1 KY LACTB LAMA2 LAMA4 LAMP2 LCOR LCORL LDB1 LDB2 LDLRAD4 LENG1 LGALS1 LGALS3 LGALS7 LGI2 LGI4 LHX1 LIN54 LIN7B LMNA LMO2 LMO4 LMO7 LOC728743 LONRF3 LOX LPAR3 LPL LRRC15 LRRC17 LRRC8E LRRK2 LRRTM2 LSM12 LSMEM2 LSP1 LTBP2 LTBR LTC4S LTK LUM LYSMD2 LYST LYVE1 MACO1 MACROD2 MAF MAFB MAGI2 MALRD1 MAN1A1 MANF MAP1LC3A MAP2K4 MAP2K5 MAP2K6 MAP2K7 MAP3K10 MAPKAP1 MAPRE3 MAPT MARK2 MARK4 MAT2A MATN2 MATN4 MB MBD5 MBD6 MBNL1 MBNL2 MCCC1 MCTS1 MCTS2 MDH1 ME3 MECOM MED13 MED14 MED21 MED31 MEF2A MEF2C MELTF MEMO1 MEOX2 MEPE METAP1D MEX3C MFSD1 MGAT4B MGLL MGP MIA2 MID2 MINDY3 MITF MIX23 MKLN1 MKRN1 MKX MLC1 MLLT10 MLX MME MMP13 MMP16 MMP2 MMP9 MMUT MNT MOSMO MPP1 MPP3 MPPED2 MR1 MRAS MRRF MSANTD2 MSI2 MSL1 MSL2 MTA2 MTCH2 MTCP1 MTDH MTF1 MTMR4 MTSS1 MTX2 MXRA5 MYCBP2 MYL3 MYL6 MYLK MYLK4 MYORG MYPOP MYRIP NAA30 NAA60 NABP1 NACC2 NALCN NAV3 NCAM2 NCKAP1 NCKAP1L NCOA2 NCOR1 NCR3LG1 NDEL1 NDFIP1 NDNF NDRG3 NDST3 NDST4 NDUFAB1 NDUFS1 NDUFS4 NDUFV2 NEXMIF NFE2L1 NFIA NFIB NFIC NFIX NGEF NINJ2 NIPBL NLK NNMT NOG NOTUM NOX4 NPAS2 NPHS2 NPNT NPR2 NPTN NR1D1 NR2F2 NR3C1 NR3C2 NR4A1 NR4A2 NR4A3 NRBP1 NRG1 NRK NRXN2 NSFL1C NT5E NTNG1 NUDT3 NUFIP2 NUPR1 NXPH4 OAZ2 OGDH OGN OGT OLFM1 OLFM3 OLFML1 OLFML2B OLFML3 OMD OPHN1 OSBP2 OSBPL6 OSBPL9 OSR2 OST4 OSTF1 OSTN OTUB1 OTUD7B P4HA2 P4HA3 PABIR1 PABPC3 PAFAH1B1 PAH PAIP2 PAK3 PANK1 PANK2 PANK3 PANX3 PAPOLA PAPSS2 PAQR7 PAQR9 PAX2 PAX8 PC PCBP1 PCBP2 PCBP3 PCDH17 PCDH20 PCDH7 PCF11 PCGF5 PCK1 PCMTD1 PDCD10 PDE1A PDE2A PDE4B PDE4DIP PDE7B PDGFRL PDIK1L PDK2 PDP1 PDSS1 PDZRN4 PEA15 PEX13 PFN1 PFN2 PGK1 PHACTR1 PHETA2 PHEX PHF12 PHF20L1 PHF21A PHOSPHO1 PHYHIP PHYHIPL PI16 PIAS2 PICALM PID1 PIGA PIK3CA PIM3 PIN4 PKHD1 PKP4 PLA2G4A PLA2G5 PLA2R1 PLAC9 PLCB3 PLCD4 PLCL1 PLCXD2 PLD1 PLEKHA2 PLEKHA6 PLOD2 PLP2 PLPP1 PLPP4 PLPPR2 PLSCR4 PMEPA1 PMP22 PNOC PNPLA8 PODNL1 POLDIP2 PORCN POSTN POTEF POTEI POU3F3 PPARG PPARGC1A PPFIBP2 PPIB PPIC PPM1A PPM1L PPP1CB PPP1CC PPP1R16B PPP2CA PPP2R2A PPP2R2B PPP2R5A PPP2R5B PPP2R5E PPP3CA PPP3CB PPP3R1 PPP4R3A PPP4R3B PPP6C PPTC7 PRDM6 PRELID1 PRELP PRKAA2 PRKACA PRKAG3 PRKCE PRKRIP1 PRODH2 PROK2 PRP4K PRPF19 PRPF39 PRPS1L1 PRPSAP1 PRR16 PRRX1 PRSS35 PSD PSMA5 PSMA6 PSMB2 PSMB7 PSMC1 PSMC6 PSMD11 PSMD14 PSME3 PSME4 PTBP2 PTCHD1 PTDSS2 PTEN PTER PTGDS PTGES PTGFR PTGR3 PTH1R PTK2B PTN PTPRD PTPRZ1 PUM2 PURA PURB PXDC1 QKI QRICH1 RAB10 RAB11A RAB12 RAB14 RAB18 RAB1A RAB1B RAB21 RAB27B RAB2A RAB30 RAB35 RAB3IP RAB5IF RAB6A RAB6C RAB6D RAB7B RABGAP1L RAI2 RALGAPA1 RAMP1 RANBP3L RANBP9 RAP1A RAP1B RAP2C RAPGEF2 RAPGEF3 RAPGEF4 RARA RASA1 RASAL2 RASD1 RASSF9 RBBP5 RBBP7 RBFOX1 RBM15 RBM26 RBM4B RBP4 RBPMS RCN3 RCOR3 RDH10 RDX REEP1 REM1 REPS2 RERG RETREG1 RETREG2 REXO2 RFX1 RFX7 RGCC RGL1 RGS7BP RHBDL2 RHOA RHOB RHOT1 RIC8B RIMS1 RIOK3 RIPOR3 RNF103 RNF11 RNF121 RNF128 RNF13 RNF130 RNF139 RNF144B RNF19B RNF44 RNF7 RNFT1 RORA RORC RPL10L RPRD1B RPRML RPS27 RPS6KB1 RRAGC RSPRY1 RTL3 RUNDC3A RUNX1 RUNX1T1 RUNX2 RUNX3 RYBP RYR3 S100A13 S100A16 S100A4 S100A6 S1PR1 SACM1L SAMD5 SAR1B SAT1 SATB2 SCAMP5 SCARA3 SCARF2 SCRG1 SCUBE1 SEC11C SEC14L3 SEC16B SEC22A SEC22B SEC62 SELENOM SELENOP SERF2 SERPINF1 SERTAD1 SERTAD2 SERTAD4 SETSIP SF1 SF3B1 SFRP4 SFXN3 SGCD SGK1 SGMS1 SGMS2 SH2B1 SH3GL2 SH3PXD2A SHFL SHISA4 SHOC2 SHOX2 SIAH2 SIDT2 SIK2 SIL1 SIX2 SKI SKIC8 SKP1 SLAIN2 SLC12A1 SLC12A3 SLC13A1 SLC13A5 SLC15A2 SLC16A11 SLC16A2 SLC17A9 SLC22A17 SLC22A4 SLC22A5 SLC22A6 SLC23A3 SLC25A12 SLC25A25 SLC25A28 SLC25A35 SLC25A5 SLC30A4 SLC31A1 SLC34A1 SLC35D1 SLC35E3 SLC35F3 SLC36A2 SLC40A1 SLC41A2 SLC44A1 SLC4A3 SLC4A4 SLC5A11 SLC5A2 SLC5A8 SLC60A1 SLC6A13 SLC6A20 SLC6A6 SLC6A8 SLC7A8 SLC8A1 SLC8A3 SLC9A5 SLC9A8 SLCO3A1 SLIT3 SLMAP SLPI SLTM SMAD4 SMAD6 SMAD7 SMAD9 SMAP1 SMARCA2 SMG7 SMIM10 SMOC2 SMPD3 SMPDL3A SMTN SMURF2 SNAP25 SNORC SNRK SNTA1 SNX1 SNX12 SNX13 SNX17 SNX18 SOST SOSTDC1 SOX6 SP100 SP110 SP3 SP5 SP7 SPAG9 SPARC SPARCL1 SPATA22 SPATA24 SPHK1 SPI1 SPNS2 SPON2 SPOP SPP1 SPRYD3 SPTLC2 SREK1 SRF SRP54 SRPRA SRPX SRPX2 SRR SRSF1 SRSF10 SRSF2 SRSF5 SSBP3 SSPN ST3GAL1 ST3GAL4 ST7L ST8SIA1 STAG1 STAG2 STARD10 STC1 STEAP1 STEAP4 STIM1 STING1 STK16 STK38 STK39 STRBP STRN3 STXBP5L STXBP6 SUCLG2 SUFU SUSD5 SUZ12 SVEP1 SYCP2 SYN2 SYNCRIP SYPL2 SYS1 SYT12 SYT15 SYT8 SYTL2 SYTL4 SYVN1 SZRD1 TAF10 TAF12 TAF1L TAF4 TAFA5 TANC2 TAOK1 TAOK3 TAS2R14 TAX1BP1 TBC1D10A TBC1D12 TBC1D19 TBC1D8B TBX15 TBX2 TCEA3 TCEAL3 TCF21 TCTA TEK TENT4B TENT5A TENT5C TET2 TEX2 TFAP2B TFEB TFEC TGFB1I1 TGFB3 THBD THBS2 THOC2 THRA THRB TIAL1 TIAM2 TIMM23 TIMM8A TIMP1 TIMP2 TIMP3 TINAG TIPARP TIPE3 TLK2 TLN2 TLR1 TM9SF1 TM9SF3 TMED2 TMEFF2 TMEM100 TMEM117 TMEM119 TMEM161B TMEM164 TMEM174 TMEM178A TMEM200B TMEM204 TMEM208 TMEM233 TMEM238 TMEM243 TMEM260 TMEM39A TMEM39B TMEM45A TMEM59 TMEM60 TMEM63B TMEM9B TMTC1 TMTC2 TNC TNFRSF11B TNFSF11 TNFSF12 TNN TNNT3 TNRC6A TNRC6B TOB1 TOMM40L TOMM70 TOP1 TP53INP2 TRA2B TRAK2 TRAPPC14 TRH TRIM3 TRIM38 TRIM7 TRIM8 TRIP12 TRIR TRNAU1AP TRPM7 TRPS1 TSC22D2 TSC22D3 TSHR TSLIG3A TSPAN11 TSPAN7 TSPO TTBK1 TTC36 TTLL13 TUBA4A TXNL1 U2AF2 U2SURP UAP1L1 UBALD1 UBAP1 UBAP2L UBB UBE2A UBE2B UBE2D2 UBE2D3 UBE2E1 UBE2E3 UBE2G1 UBE2K UBE2L3 UBE2M UBE2N UBE2Q1 UBE2Q2 UBE2QL1 UBE2R2 UBE2W UBE2Z UBE3A UBE4A UBFD1 UBLCP1 UBN2 UBR3 UBTF ULBP2 UNC5B UPB1 UPF2 UQCC5 USH1C USP15 USP2 USP34 USP9X UXT VAMP2 VAPA VAV3 VCPIP1 VDAC3 VDR VEGFA VEGFB VEZF1 VIL1 VIT VLDLR VPS11 VPS29 VPS35 VPS41 VPS54 VSTM2A VSTM2B VTI1A WAC WASL WBP1 WDR20 WDR26 WDR33 WDR44 WDR93 WFDC1 WIF1 WNK1 WNK4 WNT10B WSCD2 WT1 WWC1 WWP1 WWP2 XAF1 XYLB XYLT1 YAF2 YBX1 YIPF4 YPEL3 YPEL5 YTHDC1 YTHDF2 YTHDF3 YWHAH YWHAZ YY1 ZBTB18 ZBTB20 ZBTB26 ZBTB37 ZBTB7A ZBTB7C ZC3H12C ZC3H14 ZCCHC2 ZDHHC16 ZDHHC3 ZDHHC5 ZDHHC6 ZDHHC9 ZEB2 ZFAND2A ZFAND2B ZFAND3 ZFAND5 ZFAND6 ZFHX4 ZFP36 ZFR ZFTRAF1 ZFX ZMAT5 ZMYND11 ZNF148 ZNF207 ZNF326 ZNF469 ZNF503 ZNF513 ZNF706 ZNF740 ZNF771 ZNF800 ZNF804A ZPLD1 ZRANB1 ZSWIM5 ZSWIM6 ZSWIM8
Column: mmc3.xlsx-Marged-Unnamed_1
Caption: Multimedia component 3

Paper: PMC10582276 (part 2 of 3)
